Paper: PMC7050407
Gene lists read by software from the paper's tables and supplementary files (Rummagene). Names were converted to human gene symbols, whatever the organism studied; row order is not kept.

Column: 41380_2019_508_MOESM3_ESM.xlsx-Suppl_Table_2-Unnamed_15
Caption: We performed deep RNA-seq experiments (>**1**)  Supplementary Tables
Genes (69): ACAD9, AGBL5, ATG10, B4GALT4, C2orf76, C8orf34, CA13, CCDC186, CHRNA3, COL16A1, COL6A2, COX10, CRYZ, CUX1, DCHS2, DDHD2, DDX42, DLG2, DOCK7, DRG1, ELL2, ENO2, ERV3-1, FAM110C, FKTN, FRAS1, GTF2H4, GXYLT1, HELQ, HLA-B, IL17RC, INPP5F, ITGB5, JPH3, KANK1, KCNAB2, KIF1B, LRPAP1, LYPD5, MAPKBP1, MAVS, MYH9, PACRGL, PCDHB16, PDE4D, PEAK1, PIWIL4, PNP, PODN, PPARA, PPP1R15A, PRLR, PRRC2A, RRP1, SDK2, SEC14L2, SEZ6, SHC4, SLC16A4, SMPD4, SNX18, SYT9, TET1, TGFA, TMEM25, TYW1B, UQCC1, VWA5B2, ZSWIM5

Column: 41380_2019_508_MOESM3_ESM.xlsx-Suppl_Table_2-Unnamed_16
Caption: We performed deep RNA-seq experiments (>**1**)  Supplementary Tables
Genes (65): ACAD9, AGBL5, ATG10, B4GALT4, C2orf76, C8orf34, CA13, CCDC186, CHRNA3, COL16A1, COL6A2, COX10, CRYZ, CUX1, DCHS2, DDHD2, DDX42, DOCK7, DRG1, ELL2, ENO2, ERV3-1, FAM110C, FKTN, FRAS1, GTF2H4, GXYLT1, HELQ, HLA-B, IL17RC, INPP5F, ITGB5, JPH3, KANK1, KCNAB2, KIF1B, LRPAP1, LYPD5, MAVS, MYH9, PACRGL, PDE4D, PEAK1, PIWIL4, PNP, PODN, PPARA, PPP1R15A, PRLR, PRRC2A, RAB40B, RRP1, SDK2, SEZ6, SHC4, SMPD4, SNX18, SYT9, TET1, TGFA, TMEM25, UQCC1, VWA5B2, ZNF625, ZSWIM5

Column: 41380_2019_508_MOESM3_ESM.xlsx-Suppl_Table_3-Unnamed_21
Caption: We performed deep RNA-seq experiments (>**1**)  Supplementary Tables
Genes (56): ACAD9, AGBL5, ATG10, B4GALT4, C8orf34, CA13, CHRNA3, COL6A2, COX10, CRYZ, CUX1, DCHS2, DDHD2, DDX42, DLG2, DOCK7, ELL2, ERV3-1, FAM110C, FKTN, FRAS1, GXYLT1, HELQ, HLA-B, INPP5F, ITGB5, JPH3, KCNAB2, KIF1B, LRPAP1, LYPD5, MAPKBP1, MAVS, MYH9, PACRGL, PCDHB16, PDE4D, PEAK1, PNP, PODN, PPARA, PRLR, PRRC2A, SDK2, SEC14L2, SHC4, SLC16A4, SMPD4, SNX18, SYT9, TET1, TGFA, TMEM25, UQCC1, VWA5B2, ZSWIM5

Column: 41380_2019_508_MOESM3_ESM.xlsx-Suppl_Table_3-Unnamed_22
Caption: We performed deep RNA-seq experiments (>**1**)  Supplementary Tables
Genes (52): ACAD9, AGBL5, ATG10, B4GALT4, C8orf34, CA13, CHRNA3, COL6A2, COX10, CRYZ, CUX1, DCHS2, DDHD2, DDX42, DOCK7, ELL2, ERV3-1, FAM110C, FKTN, FRAS1, GXYLT1, HELQ, HLA-B, INPP5F, ITGB5, JPH3, KCNAB2, KIF1B, LRPAP1, LYPD5, MAVS, MYH9, PACRGL, PDE4D, PEAK1, PNP, PODN, PPARA, PRLR, PRRC2A, SDK2, SHC4, SMPD4, SNX18, SYT9, TET1, TGFA, TMEM25, UQCC1, VWA5B2, ZNF625, ZSWIM5

Column: 41380_2019_Article_508.nxml--Gene
Caption: that showed ASE in the same direction in both SH-SY5Y and SK-N-BE(2) cells (Table **1**)  Annotations for SNPs that showed significant and consistent impacts in both SH-SY5Y and SK-N-BE(2) cell lines by PASSPORT-seqPEAK1PNPHELQKIF1BPACRGLZNF625LYPD5PCDHB16PRLRSLC16A4SMPD4SYT9CA13FKTNLRPAP1MAVSPODNPPARASNX18UQCC1
Genes (20): CA13, FKTN, HELQ, KIF1B, LRPAP1, LYPD5, MAVS, PACRGL, PCDHB16, PEAK1, PNP, PODN, PPARA, PRLR, SLC16A4, SMPD4, SNX18, SYT9, UQCC1, ZNF625
